Paper: PMC11191869
Source: Rummagene, which extracts columns of genes from supplementary tables. Genes are given as human symbols even where the study used another organism, and not in the table's order.

Column: medi-103-e38419.nxml-Table_3-Name
Genes (10): BCHE, ESR1, AR, MAPK14, MAPK1, EGFR, MAPK8, CA2, PIM1, GSTP1
